Paper: PMC9440560
Gene lists read by software from the paper's tables and supplementary files (Rummagene). Names were converted to human gene symbols, whatever the organism studied; row order is not kept.

Column: 12864_2022_8716_MOESM1_ESM.docx-3-Gene_name
Caption: (i.e. SNPs, small Indels, SVs, and TRs) existing in the founder individuals (n=24, Table SM**1**)  Additional file 1
Genes (19): UBXN8, DDX27, PCDHGA4, SHANK2, NBEA, ASPM, VTCN1, FASN, MTUS2, TMEM132A, SLC25A11, LAMC2, SLC4A1AP, CSNK1D, ATAD2B, CLTC, PRMT3, ATF6, PFN1

Column: 12864_2022_Article_8716.nxml--Gene_name
Caption: Repeat Domains 2 gene due to several highly significant TRs and to one deletion (SSC2:2,753,**4**)  Summary of published data on functional biological roles of the top five gene selectionZFAND5AP2A2HMGCLL1PRIM2COL21A1SHANK2TNNT3STX, MRPL16 and CBLIFISL1PLPP7PRRC2BRALGPS1 and XKR6ASTN2VDRVTI1BBTRCIGFBP5AOAHDAAM2NOCTPON2ASB4SPPL3PLCB1 and PLCB4
Genes (21): SHANK2, AP2A2, BTRC, HMGCLL1, NOCT, TNNT3, DAAM2, ASB4, AOAH, IGFBP5, ISL1, ZFAND5, ASTN2, COL21A1, PLPP7, VDR, PRRC2B, PON2, SPPL3, VTI1B, PRIM2
